Paper: PMC13680616
Gene lists read by software from the paper's tables and supplementary files (Rummagene). Names were converted to human gene symbols, whatever the organism studied; row order is not kept.

Column: 41698_2026_1584_MOESM1_ESM.docx-1-Name
Genes (16): GLP1R HK2 LDHA LDHB LDHC PFKFB1 PFKFB2 PFKFB3 PFKFB4 PKM PPARGC1A PPRC1 SLC2A1 SLC2A2 SLC2A3 SLC2A4
